Source: Rummagene, which extracts columns of genes from supplementary tables. Genes are given as human symbols even where the study used another organism, and not in the table's order.

Genes (9): CYP1A2 CYP2A6 CYP2B6 CYP2C19 CYP2C8 CYP2C9 CYP2D6 CYP2E1 CYP3A4
Column: v1.xml-Table_1-Human_CYP

Paper: PMC3740394
